Paper: PMC7011275
Gene lists read by software from the paper's tables and supplementary files (Rummagene). Names were converted to human gene symbols, whatever the organism studied; row order is not kept.

Column: 12863_2020_Article_814.nxml--abbreviation
Caption: colour genes detected in mice, human and zebrafish (International Federation of Pigment Cell Societies). **2**  List of candidate genes after extracting non-synonymous colour genes and their association with coat colour in red deer populations from Reinhardswald and others. All figures originally referring to the bovine genome were recalculated so as to fit to the recently published genome sequence CerEla1.0 of Cervus elaphusgeneADAMTS20APCATP7BDPH1DRD2DSTHPS4ITGB1KRT75MYO7ANOTCH1RECQL4SLC24A5TUBTYR
Genes (15): ASIP DCT EDN3 EDNRB KIT KITLG MC1R MITF MLANA MLPH MYO5A OCA2 PMEL TYR TYRP1

Column: 12863_2020_Article_814.nxml--Reinhardswald
Genes (15): ADAMTS20 APC ATP7B DPH1 DRD2 DST HPS4 ITGB1 KRT75 MYO7A NOTCH1 RECQL4 SLC24A5 TUB TYR
